Gene lists read by software from the paper's tables and supplementary files (Rummagene). Names were converted to human gene symbols, whatever the organism studied; row order is not kept.

Genes (114): ACAP1, AFF1, ANKRD16, ARHGAP15, ARID3A, ARID5B, ATG5, ATXN1, ATXN2, BACH2, BANK1, BBIP1, BCL2L11, C1QTNF12, C3, CABP1, CCL22, CD226, CD40, CDH23, CDKN1B, CFAP263, CLEC16A, CPNE5, DDX6, DGKQ, DOT1L, DRAM1, DSE, EDEM3, ELF1, ELF3, ETS1, ETV3, FAM193A, FBN2, FCHSD2, FCRL5, FNIP1, GALC, GPR173, GPR78, GRAP2, GRB2, GTF2IRD1, GZMA, HEATR3, HIP1, IKBKB, IKBKE, IKZF1, IKZF2, IL12RB2, IRF1, IRF3, JAK2, JAZF1, KIT, KLF2, LBH, LEF1, LPP, LRRC34, LRRK1, LYST, MAMLD1, MAP1LC3B, MFHAS1, MTF1, NADSYN1, NCF2, NCOA2, NR4A3, PDCD5, PDHX, PGS1, PLCL1, PLD2, PPARD, PRKCB, PRPS2, PTPN22, PTPRC, PXK, RABGAP1L, RAD51B, RASGRP1, RASGRP3, RCBTB1, RERE, RNF114, SIGLEC6, SLC15A4, SMYD3, SPRED2, ST8SIA4, STAT4, STIM1, STN1, SYNGR1, TASL, TERT, TET3, TM9SF2, TMEM86B, TNFAIP3, TNFRSF13B, TPCN2, TRAF3, TRAPPC11, TYK2, USP18, WDFY4, XKR6
Column: v319.xml-Table_1-Best_guess_target_gene_s_b

Paper: PMC11213670
